Paper: PMC13668642
Gene lists read by software from the paper's tables and supplementary files (Rummagene). Names were converted to human gene symbols, whatever the organism studied; row order is not kept.

Column: jci-136-201573-s087.pdf-3-Unnamed_0
Genes (13): ACTB RBX1 SKP1 ISG15 RIGI IFNB1 IFI44 TLR3 MX1 FBXW5 IFIH1 CXCL10 CUL1
